Source: Rummagene, which extracts columns of genes from supplementary tables. Genes are given as human symbols even where the study used another organism, and not in the table's order.

Genes (5): GAPDH, OLIG2, PAX6, SOX2, TF
Column: v1.xml-Table_2-Gene

Paper: PMC7324008
